Gene lists read by software from the paper's tables and supplementary files (Rummagene). Names were converted to human gene symbols, whatever the organism studied; row order is not kept.

Genes (12): SETD2 PIK3CA PPARG TBX3 PTEN ZNF217 RAD51B U2AF1 RB1 SPOP SMARCB1 RPTOR
Column: ccr-26-1076_supplementary_table_s2_suppts2.pdf-1-Unnamed_0

Genes (12): ZNF703 VEGFA SF3B1 SRC SMO PPP2R1A TNFAIP3 RAD51C PTPN11 TEK PIK3CB RBM10
Column: ccr-26-1076_supplementary_table_s2_suppts2.pdf-1-Unnamed_1

Genes (10): VHL PIK3R1 SGK1 SNCAIP STAG2 PTPRO PPP2R2A REL RAD51D TNFRSF14
Column: ccr-26-1076_supplementary_table_s2_suppts2.pdf-1-Unnamed_2

Genes (10): QKI STAT3 SDHA RAD52 SOCS1 PIM1 PRDM1 NSD2 RET TP53
Column: ccr-26-1076_supplementary_table_s2_suppts2.pdf-1-Gene_List

Genes (12): SDHB PMS2 RICTOR STK11 RAC1 RAD54L TSC1 TET2 SMAD2 PRKAR1A WT1 SOX2
Column: ccr-26-1076_supplementary_table_s2_suppts2.pdf-1-Unnamed_3

Genes (12): SOX9 POLD1 TGFBR2 SDHC RAD21 RNF43 XPO1 RAF1 SUFU TSC2 PRKCI SMAD4
Column: ccr-26-1076_supplementary_table_s2_suppts2.pdf-1-Unnamed_4

Genes (12): SPEN RARA PTCH1 ROS1 SYK POLE XRCC2 SDHD TYRO3 RAD51 SMARCA4 TIPARP
Column: ccr-26-1076_supplementary_table_s2_suppts2.pdf-1-Unnamed_5

Paper: PMC13725326
